Source: Rummagene, which extracts columns of genes from supplementary tables. Genes are given as human symbols even where the study used another organism, and not in the table's order.

Genes (19): ADORA2A, BTLA, CADM4, CD200, CD276, HLA-DPA1, HLA-DPB1, HLA-DQB1, HLA-DRA, HLA-E, KIR2DL4, KLRC1, LGALS9, LILRB5, PDCD2, SIGIRR, TGFBR1, TMIGD2, VTCN1
Column: Table_11.xlsx-sheet1-Unnamed_1
Caption: Click here for additional data file

Genes (11): CALB2, CEACAM5, ERBB2, FOLR1, HLA-DRB1, MSLN, MUC1, MUC16, PSCA, TNFRSF9, WT1
Column: Table_8.xlsx-sheet1-Unnamed_0; Table_8.xlsx-sheet1-Supplemental_Table_8_protein_to_protein_interactions_of_MSLN
Caption: Click here for additional data file

Genes (49): AEN, BLM, BMAL2, BRIP1, BUB1, CDC25A, CDC27, CDC6, CENPA, CHAC2, CHRNA5, CLSPN, DBF4, DNA2, DONSON, EZH2, FANCI, FBXO43, FBXO5, GFRA3, HDGFL3, HEY1, KIAA1586, KIF23, KIF4A, KLHL42, KNL1, LIN52, MAPK6, NCAPH, NUF2, PCGF6, PNPT1, PRKD3, PRPS1, PRR11, PSMD12, RAD51AP1, RNFT1, RRM2, RTKN2, SLC16A10, SLC35B4, SRSF12, TIMCC, TMEM38B, TOP2A, UBXN2A, WDCP
Column: Table_4.xlsx-Sheet_1-Unnamed_1
Caption: Click here for additional data file

Genes (18): ALDH3B1, ALOX15, CPLANE2, CXCL10, CYP4B1, DDX31, GPR17, HAS1, HCRTR1, LCN2, MRM3, MRPL28, MUC16, PIM2, SCGB1A1, SLPI, TPPP3, ZBTB43
Column: Table_6.xlsx-sheet1-Supplemental_Table_6_Gene_nodes_of_MSLN_interaction_in_Genemania
Caption: Click here for additional data file

Genes (15): ALDH3B1, ALOX15, CPLANE2, CXCL10, CYP4B1, GPR17, HAS1, HCRTR1, LCN2, MRM3, MRPL28, MSLN, MUC16, SCGB1A1, SLPI
Column: Table_6.xlsx-sheet1-Unnamed_1
Caption: Click here for additional data file

Genes (41): ANTKMT, BCAM, BICDL2, CD151, CD81, CDIPT, CIAO3, CYP4B1, ELMO3, FBXL16, FOLR1, GNPTG, GPT, HAGHL, HCFC1R1, JMJD8, KCNK15, KRT7, METTL26, MVP, NAA80, NHERF2, NME3, POU2F3, PPP1R16A, RAB40C, RASSF7, RSPO1, SCARA3, SEPTIN1, SLC67A1, SMIM22, SNCG, TBL3, TMC4, TMEM139, TSPO, TSR3, UBALD1, UPK3B, YPEL3
Column: Table_5.xlsx-Sheet_1-Unnamed_1
Caption: Click here for additional data file

Genes (20): B2M, CALR, CD8A, HLA-A, HLA-C, HLA-F, HLA-G, IL17RA, KIR2DL1, KIR2DL2, KIR2DL3, KIR2DS1, KIR2DS2, KIR2DS4, KIR3DL1, KIR3DL2, KIR3DS1, LILRB1, MUC16, TAPBP
Column: Table_13.xlsx-sheet1-Supplemental_Table_13_Gene_nodes_of_MSLN_HLA_and_IL-17A_interaction_in_Genemania
Caption: Click here for additional data file

Genes (20): B2M, CALR, CD8A, HLA-A, HLA-B, HLA-C, HLA-G, IL17A, IL17RA, KIR2DL1, KIR2DL2, KIR2DL3, KIR2DS1, KIR2DS2, KIR3DL1, KIR3DL2, KIR3DS1, LILRB1, MSLN, TAPBP
Column: Table_13.xlsx-sheet1-Unnamed_1
Caption: Click here for additional data file

Paper: PMC9174524
